Paper: PMC8145441 (part 1 of 4)
Gene lists read by software from the paper's tables and supplementary files (Rummagene). Names were converted to human gene symbols, whatever the organism studied; row order is not kept.

Column: Supplementary_Table_5_Ringh_Hagemann-Jensen_et_al.xlsx-RNAseq-Unnamed_0
Caption: Supplementary_Table_5_Ringh_Hagemann-Jensen_et_al – Supplemental material for Methylome and transcriptome signature of bronchoalveolar cells from multiple sclerosis patients in relation to smoking  Click here for additional data file
Genes (381): A4GALT, ACKR3, ACOX1, ACSM5, ACTR6, AGAP4, AGO1, AHDC1, AKR1C2, AKR1C3, AKT2, ALKBH7, ANKMY1, ANPEP, APBB1, APP, APPBP2, AQP1, AQP9, ARFGAP3, ASRGL1, ATG13, ATIC, ATP2B1, ATP9A, ATR, ATXN2L, ATXN3, ATXN7L3, BBOF1, BBS1, BCAT1, BCL2L15, BCL9L, BEX4, BIVM-ERCC5, BRD8, BRPF3, C11orf21, C1QA, C2orf42, C3orf18, CADM1, CAMKK1, CBLN3, CCL20, CCL23, CD1E, CD207, CD300E, CD36, CD37, CEACAM8, CENPC, CEP120, CEP57, CEP97, CES3, CFL2, CHEK2, CHI3L1, CHURC1-FNTB, CIITA, CLC, CLDN23, CLEC4D, CLEC4E, CLEC6A, CLIC5, CLTCL1, CLUH, COL6A2, COL8A2, COX7C, CRIM1, CRNKL1, CSTF2, CYP20A1, CYREN, DCP1A, DCUN1D3, DEAF1, DEFB1, DGAT2, DMTF1, DNAAF5, DOCK2, DPH5, DRAM1, DRC8, DTL, DUSP6, EEF2K, EFCAB7, EIF2B5, EIF4G3, ELF5, ELOVL3, EMC8, ERBB2, ERF, FAAP24, FAM156B, FBH1, FBN2, FBRSL1, FCHSD1, FGL2, FILIP1L, FMN1, FOLR3, FXYD2, GABARAPL1, GALNT12, GALT, GAPT, GBP3, GPATCH8, GPBAR1, GRHL1, GTF2IRD1, H2BC12L, HACE1, HCST, HDX, HIRA, HLTF, HSD3B1, HSPA2, HYDIN, ICAM4, ICE1, IFT56, IGFLR1, IGHMBP2, INTS15, ITGB8, KCNE1, KCNJ15, KDM1B, KDM4C, KIF13A, KIF13B, KIFAP3, KPNA4, L1TD1, L3MBTL2, LAIR2, LILRA4, LILRB2, LMOD3, MAGEH1, MAN2A2, MAN2B1, ME3, MED13L, MED25, MED26, MEGF9, MIA2, MIB1, MIMS1, MKNK2, MLPH, MMAA, MMP12, MMP14, MMP7, MMP9, MNS1, MON1A, MORC3, MPP7, MRPL1, MS4A14, MSL1, MSRB2, MTAP, MYO1C, MZT2B, NAPSA, NCAPH, NDFIP2, NDUFA3, NDUFB1, NENF, NIBAN1, NINJ1, NOXA1, NRDC, NRDE2, NRIP3, NRL, NSA2, NSMAF, NUCKS1, NUDT4, NUP85, ODAD4, OGFOD3, OTUB2, P2RX5, P4HA2, PCDHGC3, PDE4DIP, PGM2L1, PIH1D2, PIK3C2A, PILRB, PKD1L1, PLA2G4B, PLA2R1, PLCB2, PLCG1, PLEKHA1, PLEKHH2, PLGLB1, PMS2, PNMA8A, POGLUT2, POLR2J2, POLRMT, PPP1R36, PRAM1, PRB4, PRKACB, PRMT3, PRPF31, PTGR1, PTK2, PTPN2, PUS3, PVALB, PVR, QPCT, RAB7B, RAD51B, RASA4B, RCC1L, REPIN1, RHOBTB3, RHOC, RIGI, RIN2, RIPOR2, RITA1, RNASEH2C, RNF31, ROGDI, RPAP2, RPH3A, RPL17, RPL21, RPL28, RPL32, RPL35, RPL37, RPL37A, RPLP1, RPLP2, RPS11, RPS2, RPS21, RPS24, RPS28, RPS29, RPS6KC1, RPS8, RPSA, RRN3, RTN4R, S100A1, SAMD13, SAT2, SCML2, SCRIB, SDSL, SEMA6B, SERPINE1, SH2D1B, SHE, SIGLEC1, SIRPD, SLAIN2, SLC10A3, SLC1A5, SLC22A4, SLC22A5, SLC25A17, SLC35D2, SLC41A1, SLC43A3, SLC4A1AP, SLC6A16, SLC7A14, SLC9A7, SLCO4C1, SMAGP, SMG9, SMU1, SNX16, SOBP, SOCS6, SPEG, SPP1, SPRING1, SRM, SSC4D, SSX2IP, STK39, STOX2, SUFU, SYNGAP1, SYNPO, SYT11, SYT5, TBC1D12, TFE3, TGOLN2, THBS2, TLCD2, TLR4, TM4SF19, TMCC3, TMEM175, TMEM187, TMEM218, TMEM219, TMEM265, TMEM63C, TMEM68, TMEM71, TMEM87A, TMOD2, TMPPE, TMPRSS11B, TMTC1, TNIP3, TOMM70, TOP2A, TPT1, TRAPPC11, TRIB1, TRIM16, TRIM6, TRIM61, TSPAN15, TSPAN32, TTC33, TUBA1C, TXNDC11, TXNL4A, TXNL4B, UNC5B, USF2, VCF1, VPS11, VPS13C, VRK2, WDR18, WDR49, WFS1, XPO6, ZCCHC2, ZDHHC11B, ZER1, ZFP30, ZFP62, ZMYM4, ZMYND10, ZMYND19, ZNF251, ZNF524, ZNF527, ZNF605, ZNF614, ZNF626, ZNF768, ZNF776, ZNF862, ZNF865

Column: REVISED_Supplementary_Table_2_light.xlsx-a_MSS_MSNS_BS-Gene
Caption: REVISED_Supplementary_Table_2_light – Supplemental material for Methylome and transcriptome signature of bronchoalveolar cells from multiple sclerosis patients in relation to smoking  Click here for additional data file
Genes (2323): AACS, AAK1, ABAT, ABCB6, ABCB9, ABCC1, ABCC2, ABCC3, ABCG1, ABCG2, ABHD12, ABHD15, ABHD16B, ABHD2, ABHD6, ABI1, ABI3, ABR, ABTB3, ACACA, ACAD10, ACAT1, ACIN1, ACOT4, ACOT7, ACP5, ACSL1, ACSL6, ACSM1, ACSM6, ACSS1, ACTN1, ACTN4, ACTR3C, ACTR8, ACVR1, ACVRL1, ACYP2, ADAM19, ADAM28, ADAMTS12, ADAMTS15, ADAMTSL1, ADAMTSL4, ADAP1, ADAP2, ADAT3, ADCY2, ADCY5, ADCY7, ADD1, ADGRA1, ADGRE1, ADGRF3, ADGRG1, ADGRG3, ADORA1, ADORA2A, ADORA3, ADPGK, ADRA1D, AEN, AFDN, AFG3L2, AGAP1, AGL, AGO2, AGPS, AGRP, AHCYL1, AHDC1, AHNAK, AHRR, AHSP, AIF1, AIM2, AJUBA, AK5, AKAP1, AKAP12, AKAP13, ALCAM, ALDH16A1, ALDH2, ALDH3A2, ALDH5A1, ALK, ALOX5, AMBRA1, AMIGO2, AMMECR1L, AMN1, AMOTL1, AMPD2, AMT, AMZ1, ANAPC15, ANGPT4, ANK1, ANK3, ANKFY1, ANKH, ANKMY2, ANKRD11, ANKRD27, ANKRD28, ANKRD29, ANKRD40, ANKRD40CL, ANKRD44, ANKS1A, ANKS1B, ANO10, ANO2, ANO6, ANO7, ANP32A, ANTKMT, ANXA11, AOAH, AOC2, AOC3, AOPEP, AP2A2, AP2S1, AP3S2, APBB2, APLP2, APMAP, APOA5, APOC1, APOL4, APTX, AQP2, AQP7, AQP9, ARHGAP10, ARHGAP15, ARHGAP17, ARHGAP21, ARHGAP22, ARHGAP24, ARHGAP26, ARHGAP35, ARHGAP45, ARHGAP9, ARHGEF10L, ARHGEF11, ARHGEF28, ARHGEF3, ARHGEF7, ARID1B, ARID3A, ARL2, ARL8A, ARMC9, ARMCX3, ARMH3, ARRB1, ARRDC2, ARSB, ARSG, ART5, ASAP1, ASAP3, ASB1, ASB2, ASCC2, ASGR1, ASPH, ASPSCR1, ASXL2, ASXL3, ATAT1, ATF6, ATG10, ATG13, ATG14, ATG7, ATL2, ATN1, ATP10D, ATP11A, ATP13A4, ATP2B4, ATP4B, ATP6V0A1, ATP6V0D1, ATP6V0D2, ATP6V1B1, ATP7B, ATP8A2, ATP8B1, ATXN1, ATXN2, ATXN7, B3GALT2, B3GNT7, B4GALT1, BABAM2, BAG6, BANP, BASP1, BATF3, BAZ2B, BCAR3, BCAS3, BCAS4, BCAT1, BCKDHA, BCL11A, BCL2L1, BCL7C, BCL9L, BECN1, BEGAIN, BEST1, BHLHE40, BICD2, BIK, BIN1, BLK, BLNK, BLVRA, BMAL2, BMERB1, BMPR1A, BPGM, BPHL, BRD2, BRD7, BRDT, BRF1, BRPF3, BSDC1, BSG, BTBD7, BTD, C10orf105, C10orf95, C15orf62, C17orf67, C19orf38, C19orf47, C1QA, C1R, C1S, C1orf21, C1orf52, C1orf87, C2, C20orf202, C2orf15, C2orf69, C5AR1, C5AR2, C6orf136, C8A, CA12, CA7, CAB39, CABIN1, CABLES1, CACNA1C, CACNA1H, CACNA2D2, CACNA2D3, CACNA2D4, CACNB1, CACUL1, CAMK1D, CAMK2A, CAMK2B, CAMK2D, CAMK2G, CAMKK1, CAMTA1, CAMTA2, CAPG, CAPN1, CAPS, CAPZB, CARD11, CARD14, CARMIL2, CARS1, CARS2, CASP2, CASQ2, CAST, CASZ1, CAT, CATSPER4, CBFA2T3, CBFB, CBLC, CBS, CBY3, CCDC112, CCDC12, CCDC13, CCDC42, CCDC6, CCDC62, CCDC88B, CCDC88C, CCL15, CCL2, CCM2, CCNJL, CCNY, CCPG1, CCR1, CCRL2, CCSER2, CCT3, CD151, CD1C, CD2, CD22, CD226, CD247, CD300E, CD320, CD38, CD3E, CD48, CD58, CD59, CD80, CD81, CD84, CD86, CD93, CD96, CDC14A, CDC16, CDC25B, CDC42BPB, CDH2, CDH22, CDH23, CDHR2, CDIN1, CDK11B, CDK2AP1, CDK5, CDK5RAP1, CDK5RAP2, CDKAL1, CDKN1A, CDON, CDS2, CEACAM19, CEBPB, CELA2A, CELF2, CELSR1, CENPM, CEP250, CEP295, CEP68, CERS2, CERS6, CERT1, CES4A, CFAP161, CFAP251, CFAP54, CFAP61, CFAP65, CFAP74, CFAP91, CFD, CHCHD3, CHCHD6, CHCT1, CHD2, CHD3, CHD7, CHD9, CHDH, CHMP2A, CHRNA3, CHRNA4, CHRNG, CHST11, CHSY1, CHTF18, CHURC1, CIAO3, CIBAR2, CIC, CIITA, CIMAP1C, CIP2A, CIROZ, CISH, CIT, CIZ1, CKAP4, CLCN6, CLCN7, CLDN15, CLDN16, CLDN4, CLEC10A, CLEC16A, CLEC5A, CLEC7A, CLIC6, CLINT1, CLIP4, CLMN, CLMP, CLPB, CLUL1, CLXN, CMIP, CMKLR1, CMSS1, CMTM2, CMTR1, CNGB1, CNIH2, CNIH4, COA8, COBL, COL13A1, COL14A1, COL23A1, COL4A2, COL5A1, COL6A3, COL9A1, COL9A3, COLEC12, COMT, COQ10B, COQ2, COQ8A, COQ8B, CORO1A, CORO1C, COX18, CPA3, CPAMD8, CPEB3, CPNE5, CPNE7, CPNE9, CPSF3, CPT1A, CPVL, CR2, CRADD, CRB1, CREB1, CREM, CRTC1, CRTC3, CS, CSF2RB, CSF3R, CSGALNACT2, CSNK1G2, CSPG4, CSRP1, CST7, CSTPP1, CTBP1, CTIF, CTNNBIP1, CTNNBL1, CTNND1, CTSB, CTSD, CTSH, CTSL, CTSZ, CTTN, CTTNBP2, CUEDC1, CUX1, CXCL16, CXCR5, CXXC1, CXXC5, CYB5R3, CYBC1, CYP1B1, CYP27A1, CYP3A43, CYP4F12, CYP51A1, CYREN, CYRIB, CYTH3, CYTH4, DAAM1, DAB1, DAB2, DAGLA, DAO, DAPK1, DAW1, DBNL, DBP, DCAF5, DCHS1, DCLRE1A, DCPS, DCTN1, DCTN2, DCUN1D3, DDAH2, DDR2, DDX27, DDX31, DDX54, DDX59, DECR2, DEDD, DEF8, DEFB124, DENND11, DENND1C, DENND2B, DENND3, DENND4A, DENND5A, DEPDC1B, DEPDC5, DFFB, DGAT2, DGKG, DGKZ, DGLUCY, DHRS12, DHRS3, DHRS7, DHX16, DHX29, DIAPH1, DIDO1, DIO1, DIP2B, DIP2C, DIRAS3, DIS3L2, DISC1, DLC1, DLEU7, DLGAP4, DLST, DMAC2, DMRT1, DMWD, DNAAF5, DNAAF9, DNAH1, DNAJB12, DNAJC18, DNAL4, DNASE2, DNM2, DNMT3A, DOCK1, DOCK10, DOK2, DPF3, DPH2, DPP9, DPYSL3, DRC11L, DRC12, DRG1, DSE, DTNA, DTNBP1, DTWD2, DTX1, DTX4, DUSP6, DUSP8, DVL3, DYNC1H1, DYNLRB1, DYSF, DZIP1L, E2F2, E2F5, EAF1, ECHDC1, ECI1, ECM2, EEF2, EEIG2, EEPD1, EFCAB12, EFHD2, EGF, EGFL8, EHD1, EHD4, EHF, EI24, EIF2AK4, EIF4EBP3, EIPR1, ELAPOR1, ELK3, ELL, ELMO1, ELP1, EMC3, EML4, EML5, EMP1, EN1, ENDOD1, ENO1, ENPP4, ENTPD1, EPAS1, EPB41L1, EPB41L3, EPB41L4B, EPC2, EPCAM, EPHB3, EPHX4, EPN2, EPN3, ERC1, ERC2, ERGIC1, ERI3, ERN1, ERRFI1, ESR1, ESYT2, ETFBKMT, ETNK1, ETNK2, ETS1, ETV6, EVL, EVPL, EXD2, EXOC3, EXOC4, EXOC6B, EXOG, EXOSC2, EXTL3, F2RL2, F3, FAAP20, FABP6, FAH, FAM110B, FAM117B, FAM124B, FAM131A, FAM167B, FAM178B, FAM181A, FAM193B, FAM20C, FAM217A, FAM228A, FAM53B, FAM78A, FARP2, FARS2, FBLN7, FBP1, FBXL14, FBXL18, FBXL6, FBXO15, FBXO46, FCER1G, FCGRT, FCHO1, FCRL1, FCRL2, FCRLB, FER1L5, FERMT3, FES, FGD2, FGD3, FGD4, FGD5, FGF11, FGF13, FGF7, FGFR1, FGFR4, FGGY, FGR, FHAD1, FIMP1, FKBP15, FKBP2, FKBP6, FLI1, FLOT1, FLT1, FMNL1, FMNL2, FMNL3, FNBP1, FNDC3B, FNIP1, FNIP2, FOCAD, FOLR3, FOXD2, FOXK1, FOXK2, FOXN3, FOXO3, FOXP1, FOXP4, FPGS, FPR2, FRMD4A, FRMD4B, FRMD8, FRMPD1, FRY, FRYL, FXYD1, FYB1, FZR1, GAB2, GABARAPL1, GABRA5, GABRB3, GADD45B, GAL3ST2, GALK2, GALNS, GALNT10, GALNT12, GALNT2, GALNT6, GALNT7, GALNT9, GALT, GAPDHS, GARNL3, GARRE1, GAS2L1, GAS2L3, GAS7, GASK1B, GATA3, GATAD2A, GBP5, GCHFR, GDPD3, GFAP, GFOD1, GGA1, GGA2, GGCT, GGN, GGTA1, GHRHR, GIGYF2, GIMAP4, GINM1, GINS1, GINS4, GIPC1, GLB1, GLIPR1, GLIPR2, GLO1, GLTP, GLUD1, GMEB2, GMPR, GNA12, GNAI2, GNB5, GNG4, GNG7, GNGT2, GNPNAT1, GNS, GOLGA3, GOLGA7B, GOLIM4, GOLM2, GP6, GPA33, GPAT4, GPATCH8, GPC6, GPD1, GPR179, GPR20, GPR21, GPR68, GPRIN2, GPT, GPX4, GPX5, GRAMD1B, GRHL1, GRIA1, GRID2, GRIK3, GRIN2D, GRINA, GRK2, GRK3, GRK5, GRK6, GRM3, GRM8, GSAP, GSDMB, GSDMC, GSK3B, GSN, GSTA3, GSTO1, GSTO2, GTF2IRD1, GTF3C1, GUSB, GYPC, HACL2, HAVCR2, HAX1, HCFC2, HDAC11, HDAC4, HDAC5, HDAC7, HDLBP, HECTD4, HECW1, HECW2, HELT, HELZ, HELZ2, HERC1, HERC3, HES1, HEXD, HFE, HHEX, HHLA1, HIF3A, HINT2, HIP1, HIPK2, HIVEP1, HIVEP3, HK1, HK3, HLA-DOA, HLA-DQA2, HLA-DQB2, HLTF, HM13, HMG20A, HMGCR, HMGCS2, HNF4A, HNRNPF, HNRNPLL, HOMER3, HORMAD2, HOXA3, HOXB3, HPCAL1, HPD, HPS1, HPS4, HRH1, HS2ST1, HSD17B12, HSD17B14, HSPBAP1, HSPG2, HTT, HYCC1, ICAM2, ICE2, ID3, IFFO1, IFFO2, IFI30, IFI35, IFNAR2, IFT172, IGFBP2, IGFL2, IKZF1, IL11RA, IL15, IL15RA, IL17RA, IL18BP, IL1B, IL1RAP, IL1RN, IL26, IL27, IL2RB, IL32, IL33R, IL40, IL4I1, IL6R, IL7R, ILDR1, ILRUN, IMMP2L, IMMT, INHBA, INPP4A, INPP4B, INPP5A, INPP5D, INPP5E, INPP5J, INSC, INSR, INSYN2B, INTS3, IPCEF1, IQCE, IQCN, IQGAP1, IQGAP2, IQGAP3, IQSEC1, IQSEC3, IRAG1, IRAK3, IRF2, IRF4, IRF5, IRF8, IRS2, IRS4, ISCU, ISYNA1, ITGAE, ITGAL, ITGAM, ITGAX, ITGB5, ITGB8, ITIH1, ITIH5, ITK, ITLN1, ITPK1, ITPKB, ITPR1, ITPR2, ITPRID2, ITPRIP, ITSN1, ITSN2, IWS1, JADE2, JAML, JARID2, JAZF1, JMY, JPH1, JPT1, KALRN, KANK1, KANK2, KANTR, KAT7, KATNIP, KCMF1, KCNA3, KCNE1, KCNE3, KCNH5, KCNIP1, KCNIP4, KCNJ15, KCNK17, KCNMA1, KCNN1, KCNN4, KCNT2, KCTD10, KCTD16, KCTD17, KDM2B, KDM3B, KDM4B, KHDRBS2, KHNYN, KIAA0319L, KIAA0513, KIAA0753, KIAA0930, KIAA1755, KIF13A, KIF13B, KIF16B, KIF17, KIF19, KIF21B, KIF26B, KIFC3, KIRREL1, KIZ, KLC2, KLF6, KLF7, KLHDC8B, KLHL2, KLHL29, KNCN, KREMEN1, KRT27, KRT8, KRT80, KRT85, KSR1, KYAT3, KYNU, L1TD1, L3MBTL3, LAG3, LAIR1, LAMA2, LAMA3, LAMA5, LAMB1, LAMP2, LAPTM4A, LARP4B, LARS1, LARS2, LAT, LAX1, LCLAT1, LCMT1, LCN9, LCORL, LDAF1, LDLRAD4, LDLRAP1, LGALS3BP, LGR4, LHFPL2, LILRA4, LIMA1, LIMD1, LIMK1, LIMK2, LIMS1, LIPC, LITAF, LLGL1, LMBR1L, LMCD1, LMO2, LNPEP, LONRF3, LOXL2, LOXL3, LPCAT1, LPCAT2, LPIN2, LPXN, LRBA, LRCH1, LRCH4, LRGUK, LRMDA, LRP1, LRP5, LRRC17, LRRC20, LRRC28, LRRC58, LRRC8A, LRRC8D, LRRFIP1, LRRK1, LSAMP, LSM14B, LSM2, LSM5, LSP1, LTA, LTB4R, LTBP4, LTO1, LUC7L, LY96, LYAR, LYN, LYPLA2, MACROD1, MACROH2A1, MAD1L1, MADD, MAEA, MAFF, MAFG, MAK16, MAL2, MAML1, MAML2, MAML3, MAN2A2, MANBA, MANBAL, MAP1LC3C, MAP2K2, MAP2K3, MAP2K5, MAP3K11, MAP3K14, MAP3K5, MAP3K7, MAP3K7CL, MAP3K9, MAP4, MAP4K1, MAP4K2, MAP7, MAPK1, MAPKAPK2, MAPKBP1, MAPRE2, MARCHF10, MARCO, MARK2, MARK3, MAST2, MAST4, MATN3, MAX, MAZ, MB21D2, MBD6, MBNL2, MBP, MBTPS1, MCC, MCEMP1, MCF2L2, MCM3AP, MCM7, MCPH1, MCRIP1, MCTP1, MDH2, MDM4, ME1, ME3, MECR, MED12L, MED13L, MED15, MED25, MED26, MED8, MEF2C, MEFV, MEGF11, MEGF6, MEGF9, METTL1, METTL16, METTL9, MEX3B, MFAP5, MFSD12, MFSD2A, MGAT1, MGAT4A, MGAT4B, MGAT5, MGLL, MGRN1, MICAL2, MICAL3, MIEF2, MINK1, MIPEP, MITF, MIX23, MKNK1, MKX, MLH3, MLKL, MLLT1, MME, MMGT1, MMP19, MMP2, MOB1B, MOCS2, MORC2, MOV10, MPG, MPIG6B, MPRIP, MPV17, MPZL2, MR1, MRAS, MROH1, MROH6, MRPL16, MRPL3, MRPL33, MRPL45, MRPS15, MRTFA, MS4A14, MS4A4A, MSH3, MSI2, MSRA, MSRB1, MTA1, MTA3, MTCL1, MTCL2, MTF1, MTFP1, MTHFD1L, MTHFR, MTMR11, MTMR3, MTOR, MTPN, MTSS1, MTX2, MUC1, MUSK, MVB12B, MVP, MXD1, MXD3, MYADM, MYB, MYBPHL, MYG1, MYH14, MYO10, MYO18A, MYO1A, MYO1C, MYO1E, MYO1F, MYO5A, MYO5C, MYO7B, MYO9B, MYOF, MYOM2, MYRIP, NAA40, NADK, NAPRT, NARS2, NAT16, NAV1, NBAS, NBPF20, NCEH1, NCF4, NCK2, NCKIPSD, NCOA2, NCOA4, NCOR1, NCOR2, NDRG1, NDRG2, NDST1, NDUFA12, NDUFS2, NDUFS7, NDUFS8, NECAB3, NECAP2, NECTIN1, NEDD4, NEDD9, NEIL1, NEIL3, NEK6, NELL1, NEU3, NEURL1, NFE2, NFE2L1, NFIA, NFIC, NFIX, NHEJ1, NHSL3, NIBAN2, NIBAN3, NIN, NIPAL2, NIPAL3, NISCH, NLRC3, NLRC4, NLRC5, NLRP1, NLRP3, NLRX1, NOB1, NOC2L, NOC3L, NOD1, NOL4L, NOLC1, NOP58, NOPCHAP1, NOSIP, NOTCH1, NOTCH4, NOX3, NOX5, NPC2, NPLOC4, NR1H3, NR1I2, NR1I3, NR3C1, NR3C2, NR4A2, NR6A1, NRBP1, NRDC, NRG3, NRIP1, NRP1, NRP2, NRROS, NRXN1, NRXN2, NSD3, NSMCE1, NSMCE2, NSMF, NTM, NUB1, NUCB1, NUDCD3, NUDT3, NUDT4, NUDT5, NUP107, NUP210, NUP210L, NUP50, NUPR1, NUTF2, NVL, NXF1, NXPH1, OCIAD2, ODF2, OGDH, OPRM1, OR5P3, OSBPL10, OSBPL3, OSBPL5, OSCAR, OSGIN1, OTOF, OTOGL, OXER1, P2RX1, P2RX4, P2RY2, PACRG, PACS1, PACS2, PACSIN2, PADI1, PAG1, PAGR1, PAK1, PAK5, PAK6, PALLD, PALM2AKAP2, PALMD, PAN3, PAOX, PAPLN, PAPPA, PARD3, PARD6B, PARD6G, PARK7, PARP1, PARP12, PARP14, PARP16, PARP8, PARVB, PARVG, PAX5, PAX8, PBX1, PBX3, PBX4, PC, PCARE, PCCA, PCDH9, PCDHB12, PCED1B, PCGF1, PCK2, PCMTD1, PCNT, PCNX1, PCNX2, PCSK6, PCSK7, PCYT1A, PCYT2, PDE4D, PDE4DIP, PDE6A, PDE6C, PDGFA, PDGFD, PDIK1L, PDK4, PDLIM1, PDLIM2, PDLIM4, PDSS2, PDXK, PDZD2, PEAR1, PECR, PELP1, PER2, PEX19, PFDN1, PFKFB4, PGAM1, PGD, PGLYRP2, PGM1, PGRMC1, PGS1, PHAF1, PHB1, PHC2, PHF1, PHF11, PHKA2, PHLDA3, PHLDB1, PHLPP1, PHYHD1, PHYKPL, PIAS3, PIEZO1, PIGR, PIGT, PIGU, PIK3AP1, PIK3C2B, PIK3C3, PIK3CB, PIK3CD, PIK3R1, PIK3R5, PILRA, PIM3, PINX1, PIP4K2A, PIP5K1B, PITPNM3, PITX2, PIWIL4, PKD2L1, PKIA, PKIG, PKP3, PLA1A, PLA2G6, PLAAT3, PLAUR, PLBD1, PLCH1, PLD3, PLD6, PLEC, PLEKHA2, PLEKHA7, PLEKHB2, PLEKHG5, PLEKHG6, PLEKHH3, PLEKHM1, PLEKHO1, PLIN1, PLPP1, PLPPR4, PLSCR3, PLXNA2, PLXNB2, PLXND1, PM20D1, PMEPA1, PMFBP1, PMM2, PMP22, PMVK, PNKD, PNLDC1, PNPLA1, PNPLA6, POC1A, PODN, PODNL1, POLDIP2, POLQ, POLR2B, POMT2, POR, POU2F2, POU4F2, PPARD, PPARG, PPARGC1B, PPBP, PPCDC, PPM1M, PPP1R13L, PPP1R3B, PPP1R3C, PPP1R42, PPP1R8, PPP6R2, PPP6R3, PPT1, PPTC7, PRAM1, PRCC, PRDM10, PRDM14, PRELP, PREX1, PRKACA, PRKAG2, PRKCA, PRKCH, PRKX, PROZ, PRPF18, PRPSAP1, PRR3, PRR5L, PRRT2, PRSS36, PRSS41, PRUNE2, PSAP, PSEN2, PSMB7, PSMB8, PSORS1C1, PSRC1, PTCH1, PTCHD4, PTCRA, PTGER2, PTGFRN, PTK2B, PTPRA, PTPRC, PTPRCAP, PTPRE, PTPRG, PTPRJ, PTPRN2, PTPRO, PVR, PWWP2A, PWWP2B, PXDC1, PXDNL, PYCARD, QRFP, RAB11FIP1, RAB11FIP4, RAB26, RAB30, RAB31, RAB5C, RAB7A, RAB8B, RABEP1, RAC1, RAC2, RAD51B, RAE1, RAI1, RALGDS, RANBP10, RANBP17, RANBP3L, RAP1GAP2, RAPGEF1, RAPGEF3, RARA, RASA3, RASAL2, RASAL3, RASGRF1, RASSF3, RASSF5, RB1CC1, RBBP5, RBBP8NL, RBM19, RBM33, RBM47, RBMS1, RBMS2, RCAN2, RCBTB2, RCC2, RCL1, RCSD1, RDH10, REC114, RECQL5, RELT, RER1, RERE, RET, RETREG1, RETREG2, REXO1, RFC2, RFTN1, RFX2, RGCC, RGL4, RGS10, RGS12, RGS9, RHBDD1, RHBDF2, RHEX, RHOU, RIN2, RIN3, RINT1, RIPOR2, RIT2, RNASE9, RNASEH2B, RNASET2, RNF11, RNF121, RNF13, RNF130, RNF145, RNF166, RNF19A, RNF2, RNF207, RNF212, RNF213, RNF214, RNF216, RNF217, RNH1, RNPEP, ROCK2, ROPN1L, RORA, RPA1, RPAP1, RPH3AL, RPIA, RPL23A, RPL37, RPS27L, RPS6KA1, RPS8, RPTOR, RRBP1, RREB1, RRM2, RRP12, RS1, RSPH4A, RSRC1, RUBCNL, RUNX1, RUNX2, RUNX3, RUVBL2, RXRA, RXRG, RYR1, S100A10, S100A11, S100A14, S100A2, S100A4, S100A6, S100A8, S100A9, S100B, SACS, SAMD4A, SAP30BP, SASH1, SBNO2, SCAI, SCAMP2, SCARB2, SCARF1, SCD, SCIMP, SCN10A, SCN11A, SCN4B, SCN8A, SCNN1A, SCOC, SCPEP1, SDC4, SDCCAG8, SDHA, SEC14L1, SEC62, SELENOO, SELENOV, SELPLG, SEMA3C, SEMA4A, SEMA4D, SEMA5B, SEMA6B, SENP7, SERGEF, SERINC5, SERPINA1, SERPINB6, SERPINC1, SERPINF2, SERPING1, SESTD1, SETD1A, SETD1B, SETD3, SETD5, SETD7, SFMBT2, SFN, SFPQ, SFSWAP, SFXN5, SGCG, SGK1, SGMS1, SGMS2, SGPL1, SH2B3, SH2D3C, SH3BP2, SH3BP4, SH3BP5, SH3GL1, SH3GLB1, SH3PXD2A, SH3PXD2B, SH3RF3, SH3TC1, SHB, SHKBP1, SHQ1, SIAE, SIGLEC11, SIK3, SIL1, SIPA1L3, SIRPA, SIRPB1, SKI, SKOR1, SKP2, SLAMF6, SLC11A1, SLC11A2, SLC12A6, SLC12A8, SLC12A9, SLC13A3, SLC16A3, SLC16A5, SLC19A1, SLC19A2, SLC19A3, SLC1A2, SLC22A14, SLC22A7, SLC23A2, SLC25A10, SLC25A12, SLC25A18, SLC25A25, SLC25A28, SLC25A45, SLC25A47, SLC27A1, SLC28A1, SLC2A9, SLC32A1, SLC35B4, SLC35D4, SLC35F6, SLC35H1, SLC37A1, SLC37A2, SLC38A12, SLC38A7, SLC39A4, SLC43A2, SLC44A2, SLC47A1, SLC48A1, SLC4A10, SLC4A8, SLC51A, SLC52A2, SLC5A6, SLC5A9, SLC61A1, SLC66A1, SLC66A3, SLC6A12, SLC6A2, SLC6A6, SLC7A14, SLC7A6, SLC7A7, SLC7A8, SLC8A1, SLC9A1, SLC9A2, SLC9A3, SLC9A7, SLC9C2, SLC9D1, SLCO3A1, SLK, SLX4, SLX4IP, SMAD6, SMAD7, SMAP1, SMARCC2, SMARCD2, SMG5, SMG6, SMIM11, SMIM3, SMOC2, SMPD4, SMURF1, SMYD3, SNAPC3, SND1, SNTA1, SNTG2, SNUPN, SNX10, SNX2, SNX22, SNX8, SOCS6, SOD1, SORBS1, SORCS1, SORCS2, SORL1, SOX11, SP110, SP140, SPAG9, SPARC, SPATA2, SPATS2L, SPEG, SPG11, SPHK2, SPI1, SPIDR, SPINK7, SPNS2, SPOCK1, SPOCK2, SPON2, SPOP, SPPL3, SPRED1, SPRED2, SPTB, SPTBN2, SQLE, SQOR, SRC, SREBF1, SRGAP1, SRGAP3, SRP68, SRRT, SRSF11, SRSF3, SSBP4, SSC4D, SSC5D, SSH1, SSU72, ST3GAL1, ST3GAL3, ST3GAL4, ST3GAL5, ST3GAL6, ST6GALNAC4, ST7, STAB1, STARD13, STARD3NL, STAT1, STAT3, STAT6, STIM1, STIP1, STK10, STK11IP, STK16, STK24, STK32C, STN1, STON1-GTF2A1L, STX1B, STX5, STX6, STXBP1, SUFU, SUGP2, SULF2, SUN2, SUOX, SUSD2, SUSD4, SV2C, SVIL, SWAP70, SWT1, SYDE1, SYNGAP1, SYNM, SYNPO, SYS1, SYT2, SYT8, SYTL3, SYVN1, TAB2, TACC2, TADA2B, TAF1D, TAF5L, TAFA5, TAGAP, TANC1, TAP1, TBC1D10A, TBC1D10B, TBC1D10C, TBC1D14, TBC1D2, TBC1D22A, TBC1D2B, TBC1D4, TBC1D8, TBCD, TBCEL, TBX15, TBX5, TBX6, TCEA3, TCF20, TCF3, TCF7L2, TCTN1, TECPR1, TECR, TEDC1, TENT5B, TEP1, TET3, TEX2, TEX264, TFCP2L1, TFF3, TFG, TFPI2, TG, TGFBI, TGFBR1, TGM2, TGM7, THADA, THNSL2, THSD4, TIAM1, TIAM2, TIFAB, TIMP2, TIPE3, TJAP1, TJP2, TK2, TKT, TLDC2, TLN1, TLN2, TM4SF1, TMBIM1, TMBIM6, TMC6, TMCC1, TMCO2, TMCO6, TMED3, TMEM126A, TMEM127, TMEM131, TMEM131L, TMEM132B, TMEM150B, TMEM190, TMEM209, TMEM232, TMEM250, TMEM263, TMEM273, TMEM33, TMEM38B, TMEM43, TMEM52B, TMEM63A, TMEM64, TMEM70, TMEM72, TMEM74B, TMEM91, TMEM94, TMIGD3, TMSB10, TMUB1, TNFAIP8, TNFRSF11A, TNFRSF1B, TNFSF10, TNFSF13, TNIK, TNIP1, TNK2, TNKS, TNRC6B, TNS1, TNS3, TOM1L2, TOP3A, TOX2, TP53BP1, TP53INP2, TP73, TPCN2, TPH2, TPM1, TPP2, TRABD2A, TRAF3, TRAF3IP2, TRAF6, TRAK1, TRAPPC3, TRAPPC5, TRAPPC9, TRIM13, TRIM14, TRIM21, TRIM39, TRIM4, TRIM9, TRIO, TRIP4, TRIR, TRPM2, TRPV6, TSBP1, TSNARE1, TSPAN15, TSPAN3, TSPEAR, TTC21A, TTC33, TTC7A, TTC7B, TTC9, TTF1, TTI1, TTLL4, TTLL5, TTLL6, TTN, TTYH3, TUBGCP2, TXN, TXNDC11, TXNRD2, TXNRD3, TYK2, TYROBP, TYW1B, U2SURP, UAP1, UBAC2, UBASH3A, UBASH3B, UBE2L6, UBE2Q2, UBN1, UBR3, UBR4, UCK2, UCKL1, UCN2, UCP2, UFM1, UFSP1, UFSP2, UGCG, UGT2B17, UHRF1, UIMC1, ULK4, UNC45A, UNC5B, UNC5D, UPF2, UPP1, URGCP, UROS, USHBP1, USP10, USP2, USP3, USP30, USP31, USP35, USP36, USP4, USP6NL, UTS2R, UVRAG, UXS1, VAC14, VAPB, VASH2, VASP, VAT1, VAV2, VDAC3, VDR, VIPR1, VMO1, VMP1, VPS13D, VPS26B, VPS33A, VPS45, VPS53, VPS8, VSIG4, VSIG8, VSIR, VTA1, VWA2, VWA8, WASF2, WBP1L, WDFY1, WDFY2, WDFY4, WDR1, WDR17, WDR20, WDR25, WDR33, WDR35, WDR46, WDR48, WDR64, WDR7, WDR81, WFDC10B, WFDC13, WFS1, WIPI2, WNT5B, WNT8A, WRNIP1, WSB2, WWC3, WWOX, XDH, XPC, XPNPEP1, XPO4, XPO5, XRCC5, XRRA1, XXYLT1, XYLT1, YEATS4, ZBED4, ZBTB16, ZBTB20, ZBTB22, ZBTB3, ZBTB34, ZBTB38, ZBTB47, ZC2HC1C, ZC3H12A, ZC3H12B, ZC3H3, ZC3H4, ZC3H7B, ZC3HC1, ZCCHC14, ZCCHC7, ZCWPW1, ZDHHC18, ZDHHC7, ZFAND2A, ZFAT, ZFHX3, ZFHX4, ZFP37, ZFYVE26, ZGRF1, ZHX2, ZHX3, ZIC2, ZMAT5, ZMIZ1, ZMIZ2, ZMYND10, ZNF219, ZNF280B, ZNF32, ZNF337, ZNF365, ZNF366, ZNF385A, ZNF438, ZNF490, ZNF503, ZNF512, ZNF516, ZNF589, ZNF609, ZNF618, ZNF641, ZNF644, ZNF672, ZNF710, ZNF74, ZNF740, ZNF76, ZNF787, ZNF821, ZNF839, ZNF865, ZSCAN2, ZSCAN25, ZSWIM6, ZSWIM7, ZWILCH, ZZEF1
